Paper: PMC2667328
Gene lists read by software from the paper's tables and supplementary files (Rummagene). Names were converted to human gene symbols, whatever the organism studied; row order is not kept.

Column: v1.xml-TABLE_1-Unnamed_1
Genes (6): KCNK1 KCNK12 KCNK15 KCNK2 KCNK3 KCNK6
